Source: Rummagene, which extracts columns of genes from supplementary tables. Genes are given as human symbols even where the study used another organism, and not in the table's order.

Genes (6): GAPDH, COL3A1, COL11A1, CSRP3, ANKRD2, FBN2
Column: 41598_2025_89215_MOESM2_ESM.docx-0-Name

Paper: PMC11808093
